Paper: PMC6975549 (part 10 of 11)
Gene lists read by software from the paper's tables and supplementary files (Rummagene). Names were converted to human gene symbols, whatever the organism studied; row order is not kept.

Column: pcbi.1007607.s008.xlsx-docetaxel-Unnamed_0
Genes (623): RPS4Y1, DUSP6, PKDCC, PEBP4, SLC17A9, C6orf15, KIF26A, TSPYL5, FKBP1A, ASPN, MESP1, SPDYC, TTYH1, SRD5A3, MYRIP, SLC35E3, ZNF300, DUSP5, BTN3A2, EMX2, EMC10, RNF157, KHDRBS3, NMNAT2, CEP250, RERGL, SH3BP5, SCRG1, JAM3, FAM163B, FAM20C, MIA, SHISAL1, LY96, VGF, RAB31, GREM1, SPINT2, IL1A, LYPD1, CHRDL2, FUT8, GPNMB, PXDN, ADGRB2, BTD, ZNF600, SELL, SMYD3, ENDOD1, PYCARD, VSTM2L, NRIP1, COL15A1, COL27A1, GAD1, TCEAL4, NQO2, ACTR3C, TMEM63C, RAB42, MUCL1, LILRB4, SPOCK3, SYNE4, ROBO2, WDR35, ANXA6, GDA, ST6GAL2, TGFBI, CASKIN1, CYP26A1, ZFAND2A, SULT1C2, PROCR, SGK1, TMEM163, FAM222A, PODXL, PAWR, CLGN, FES, XYLT1, KLF13, MUC5B, ELAPOR2, MUC13, DMRTA2, GPR37, BEX2, LBP, SCCPDH, PRAME, C7, CLDN2, SLC7A2, EMILIN2, ECRG4, ACKR1, SLITRK2, APLN, CHST4, CCR7, BRINP3, LGALS8, SLC25A4, DCN, CPA6, ASPHD1, A2ML1, CIART, PBK, CDKN2C, SOX21, MEGF11, COCH, SLC29A2, TMEM151A, PUS1, TPM2, SCNN1B, ZIC2, ACE2, PRSS1, COL6A3, CRLF1, PDX1, CSF2, SERPINB3, GUCY1A1, THRSP, LTF, PTN, ANPEP, CLDN10, ETNPPL, CEACAM6, CCDC77, PACRG, GPR37L1, ENO2, NDRG4, SLITRK3, LYPD6B, SMC4, MNS1, FKBP10, GABRB3, CCDC8, PRCP, KIFC1, KIT, PITX1, AGR2, GFPT2, ECHDC3, DNAJB13, KCNJ15, DUSP23, PDLIM4, ANKRD50, CLIC6, KCNE4, COL4A6, PAG1, P4HA2, IGF2BP2, ABCB1, CCL21, BAALC, ID3, ADAMDEC1, FPR1, NRK, GPHN, SOSTDC1, CDH18, SERPINB1, SCD5, RAB26, LAMA1, BAIAP2L1, B4GALNT3, HOXD9, MAGEA1, BBOX1, PCDH19, SIM2, ECM1, SERPING1, EPSTI1, ZG16B, KCNJ16, KIRREL3, PYGL, ADORA1, RHOH, ABCG2, FBXO6, MXRA5, PLS3, FBLN2, LHFPL3, IL2RA, ZDBF2, MAL, CAMK2N1, ACBD3, HOXA2, HSPB8, SPAG4, BCL2, PROM1, CD9, SLC6A11, ZNF565, CPA3, RIMKLA, SOCS2, PLD4, BCHE, DDX3Y, SPRR2A, KLK13, GALNT12, PAPSS2, PCP4, CLDND1, TMTC1, CAPSL, TM4SF1, FGFR3, IGFBP1, CRTAM, RARRES2, RASGRP2, SFTPA2, DYNLT3, SAMD11, TNFSF9, ONECUT2, RHOBTB3, CLDN1, P2RY12, APOBEC3B, RNF223, JAG1, PLCL1, HOXB3, CRYBG3, PROM2, CARTPT, MLLT3, RNF128, CXCL1, GRIA3, CD248, PLAGL1, ZNF521, PTPRD, PGR, PAK3, IER3, MRAS, MAPK10, RELN, NES, KCNMB4, CLDN6, KCTD14, CTSH, IFI16, EDN1, SCG5, ERCC6L, TBC1D8, PLD1, CEP15, TRIM22, KRT5, MFAP5, CTSZ, TSPAN11, AMPH, HPD, PNOC, KRT6B, NETO2, WNT5A, FAXC, ABRACL, LGR6, PLA2G2A, NRCAM, ADA, SLIT2, MME, THY1, CCL28, DLL3, PDLIM3, ACADS, RAB15, GRPR, CST2, TGFB2, ADGRL4, PCDH10, DEGS2, TTBK1, RHBDL2, B3GALT2, FAM133A, CA2, SPINK5, TAGLN2, STEAP1B, HOPX, COL10A1, HLA-C, FOCAD, MYLK, ALDH3B2, CAPN2, ARID5B, ARK2C, TMPRSS4, GMDS, GSDME, STK39, LRRN3, SULF1, SPINK1, NUPR2, BCAT1, LRRC43, AK4, ADAMTS2, MT1G, TMSB4Y, GULP1, PCLO, ZNF883, LRP4, LRRC17, HCAR1, PTGER4, FABP7, RAB11FIP1, BAK1, CITED1, PLS1, NRGN, GRB7, CD2, KCNN4, PRKCG, PGAP4, H3C4, SUSD2, HMGN3, FAHD2A, PRG4, SERPINA3, KRT7, RERG, PDGFRL, SPINK2, GBP6, HEPACAM, TUSC3, TSPAN13, NID2, ANO9, NNAT, GAB2, ACTN2, RASSF9, SDR16C5, PKIA, STMN3, MNDA, TMEFF2, ACY3, CYP4B1, C1orf198, CSPG5, PI16, TAOK1, HOXB2, ORM2, MEGF10, ANXA10, MFAP2, ITGB6, FAM149A, LMBRD1, BLNK, LIFR, BRINP2, SALL1, SPRR3, KLHL28, CCL26, ARHGEF9, BMP7, SNX3, DHCR7, CHRM3, MAG, MAOA, DENND5A, GAREM1, RTN1, LONRF2, MCEMP1, IVL, KCNMA1, SERPINB6, NAT1, ANXA13, VSIG2, P3H2, BARX2, MUC6, PRSS3, PDZD4, NPR3, MT3, MKRN3, ZIC1, GNG12, GRIK2, IGFBPL1, TREM1, ZNF419, PI3, RND2, FGR, BPIFB1, PLAAT2, COL7A1, SEMA6D, GOLGA8A, CCNC, SLC15A2, TBL1X, BRF2, CRYAB, KANK1, SERPINF1, ITM2C, RAP1GAP, OASL, HOXD13, EEF1A2, SORCS3, BTG3, KLHDC7B, ARMCX5, PLBD1, SACK1E, DDIT4L, HLA-DQA1, ST6GALNAC2, LYPLAL1, SYTL2, ANK3, POGLUT3, PTX3, KLK6, SHISA4, CTTNBP2, TRPV6, ALDH1A1, PTPRH, SELENOP, RASGRP1, OXTR, CALD1, CCN4, NPTX1, GALNT3, TMPRSS6, LGR5, TRIP6, GBP1, BEAN1, PLAAT1, DCLK2, IGFBP2, FKBP1B, PTGFRN, CPB1, TFF3, NEXN, CLDN3, TENT5A, ACOT4, RBM24, SH3BGRL, CHEK2, PTPRN, GCNT3, PKIB, CXCL9, VNN1, PRKCB, GLIPR1, QPCT, KCNQ3, ABLIM1, SLC15A3, RPL13, BEX3, AQP3, CASP4, RETREG1, C1orf116, FAM167A, HTATIP2, TMEM35A, CD8B, IFI27, SELENOM, NOS2, APOBEC3A, PGLYRP2, LY6D, RIPK4, MACROH2A2, GATM, PRXL2A, SRGN, CHP2, HTRA1, COMP, NNMT, TSHZ2, ASS1, MMP9, KLHL9, TM4SF4, STMN4, SOX1, NPY, DES, PHGDH, LUM, PRSS16, AKR1C2, KLK8, UBE2C, CAPN6, GYPC, NKX3-1, SERTAD2, IRX3, OLIG2, GPC3, ZC2HC1A, LMO3, CORO2B, RASL10A, CHRDL1, ITGB2, PARP6, MAGEA4, AARD, EPS8, NRXN3, SLCO4C1, ETV7, PDK1, SLC16A6, CYP2R1, GJB5, HAUS1, RAB25, TMEM200B, EPHA7, CRACR2B, FABP4, PCED1B, EVL, REG1A, STMN2, STK32A, USH1C, CD55, ITGAL, LARGE2, SFTPB, BACE2, DSG2, PLIN2, SALL3, DNER, SLAMF7, HDGFL3, BMPR1B, FAM181A, HSD11B1, SPOCK2, MYH11, HSPB6, LSAMP, POPDC3, KRT15, LGI3, MEDAG, PTPN3, GZMB, CAMP, RAB6B, B3GAT1, ADGRL3, RPP25L, SCGB2A2, PIR, TTK, DHRS2

Column: pcbi.1007607.s008.xlsx-tamoxifen-Unnamed_0
Genes (737): COL12A1, GADD45G, CDX1, TGIF1, AQP3, ZIC5, SIX1, ENKUR, BCHE, COL6A3, AMT, FES, GSTO2, ACTR6, SERPINB5, ADORA2B, CSTB, PIP, S100A6, COL9A3, RAMP1, GATM, BMP4, HPSE2, TCEAL9, ADRA2C, MEIS2, ATP8A2, PDGFD, TMPRSS4, FABP4, RASGEF1C, MMP9, PLAU, MAP3K7CL, GP2, COL4A5, CD302, PTPRZ1, FMOD, KRT7, PCK1, TREM2, DHRS2, TNFRSF18, GRB14, CRTAC1, PLA2G2D, PRKCE, TMEM178A, IGF1R, NICOL1, GUCY1A1, TRPM8, CALCRL, TRIM36, EXOC2, ANKRD29, GAL, MUC16, SPDYC, FCMR, KHDRBS3, RAB31, CYP7B1, PTGER4, THBS4, RAB34, PCP2, ARHGAP24, ASPHD2, ITGA7, PYCR1, MMP1, CPA3, CEP15, STK26, TNNT1, VIPR1, LYN, NCAN, PAIP2B, PDK4, GPR183, TUSC3, PTPRD, PGCKA1, GAS1, ATP2B2, GNPTAB, ROBO2, CLTRN, LGALS1, OLFM4, IRX3, C5orf46, TNFAIP8, F2RL1, MYBPC1, REN, KRT19, PLAC1, KRTDAP, FABP6, WFDC2, FBLN5, IL13RA2, TENM2, FGF12, TACSTD2, COL4A4, BCL11B, TCEAL1, FGF19, PROCR, DOK5, SP5, SMOC2, ACTA2, ELL2, SKAP2, CDH1, SERPINB3, MYH7, SGMS1, DNER, CHST8, ANOS1, OSR1, SLCO1A2, E2F1, C7orf57, H2AJ, IL4R, PRSS16, SOX4, OGDHL, SDC1, GFRA1, AMIGO2, GPR15LG, PLA2G4F, CAPN13, CUTC, TMEM71, GPR173, LBP, ETNPPL, RBP4, RHOU, PLEKHB1, GPRC5A, TDO2, EGF, CD44, NPTX2, CKB, FGFBP1, CT83, SLC26A9, TUSC1, PLOD2, MPP7, ZNF415, VTCN1, TTC32, LGI3, SYNGR2, GDA, SLC39A4, CACNG4, PCSK5, KBTBD11, NTNG2, TTR, DLGAP1, TMEM74B, CYP2J2, JPH4, NAV1, APOBEC3A, FOXA2, SPRR2A, FOXQ1, DOCK10, ALDH5A1, ID2, BRINP2, ICA1, CEACAM7, SLC28A3, DSC3, SPON2, SLC39A5, SACK1B, SCN4B, VIM, RGS2, CBR1, ST6GAL2, MALT1, CA2, RADIL, ANKRD22, PTPRN2, SLC45A3, SEMA5B, IGFBP6, HTRA3, SCGB1D2, LAMA1, HMGA1, RPS4Y1, VAV3, LY6E, PTPN1, NIBAN1, BMP5, TMOD1, MICU3, PLPP1, MAPK10, PLS1, EDARADD, VWA7, PHLDA2, RPL13, GLRX, TPBG, ANKEF1, PEA15, TFF1, C2orf72, MLLT3, HYAL1, NPR3, COL1A2, EFNA5, IKZF3, XDH, MAP2, THRSP, ZNF83, PNPLA3, HTATIP2, ABI3BP, DNALI1, ZNF607, PYCARD, MEST, RPP25, COL1A1, TNFAIP6, PDPN, MUC15, VEPH1, HES5, OSR2, KRTCAP3, HOXA7, LRRC3B, HEPACAM, ERMP1, IRS2, RARRES2, LRRTM1, POF1B, AKR1C1, ALDOB, MDK, PMAIP1, SERPINA3, F2R, HCK, LAD1, ALPG, KLK5, CD40, WIPI1, ZG16B, RILP, DBN1, CSTA, MUC6, CAMK2D, ADAMTS5, GPM6A, LIX1, PINK1, UGT2B7, NRGN, CCDC28B, UPK1B, IFIT1, S100A7, PCSK9, SLC26A11, NEXN, AMBP, ZFP3, RAET1L, SST, COL11A1, LXN, BARX2, NDC80, CBLC, ACP5, DPP4, GSTM3, ZMYND10, CNTN1, SLC44A4, YOD1, MAP7D2, PLIN2, UBE2C, LRG1, CHST4, RHOBTB3, CHCHD10, EVPL, GMDS, CALML5, GCNT1, GRIA4, BPIFB2, HHIP, POU5F1, ZMYND12, NLRP2, CEACAM6, RPL22L1, YBX3, CAMP, BMP6, KIF5A, ZNF329, HOXA9, BEX1, CCL7, SLC2A5, ARHGDIG, CLGN, CREB3L1, UGT8, TMEM200B, LAMP3, SAMHD1, FAM3B, CHRDL1, MAGED1, CEP43, NUDT11, IL36R, SACS, MLF1, SERPINI1, BIRC3, ADORA1, GDF15, TSPAN8, ELN, CST1, FOXI1, CRYAB, TM6SF1, CHN1, TPSAB1, SOX21, GBP1, C2CD4C, GNG4, GALNT15, LEFTY1, GPR137B, RHBDL2, B3GAT1, CHGA, MAST1, ALDH1A1, TGM3, GOLT1A, TMPRSS5, MB, CLIC6, KLK10, IL1RN, FOXA1, KLHDC7A, SPINK5, POLR2L, ENTREP1, GPRIN2, ELAPOR1, F2RL2, SLC52A1, TGFBR3, BAAT, MT1M, PMEPA1, GPR68, C12orf75, RPL39L, TNFSF9, SUCNR1, TM4SF1, CCND2, LAPTM5, SFTPA2, MGST1, TRIM9, FOXI3, OLIG2, COCH, ADAMTSL1, C5, MMP10, FLRT1, S100A14, FEZ1, TMEM47, ERICH5, SOSTDC1, LTF, LRRC4B, FAP, PKIB, TUB, CD7, GCHFR, CABCOCO1, FAHD2A, BTBD17, SPARC, SP140L, HHIPL2, KRT5, DCLK1, CCL2, OBSL1, ZNF502, SRGN, NEURL1B, SPRR1A, PI15, PRKD1, ENKD1, CCN1, GGTA1, SLC27A5, TMSB4Y, P2RY12, COL23A1, PI3, SPOCK2, ANKRD30A, CCL17, GASK1B, HASPIN, PTGIS, DDX3Y, LHFPL3, NRXN3, PANK1, PLAGL1, NME3, PIEZO2, CRABP1, HDHD2, TREM1, RTN1, SCD, KCTD14, TESC, STK17A, KCNN4, CST2, SCGB3A2, SERPINA1, SIRPA, PDZD4, TNFSF10, CAPS, MTSS1, CHL1, TIPARP, IFI16, PTGDS, RFLNA, GALNT9, IRX1, BARX1, GATA4, A2ML1, NPW, TMEM125, CLDN6, MAPK8IP1, PMP2, CCL28, CRACDL, RARRES1, CYBA, NENF, DIPK1C, TPD52L1, CUX2, SH3GL3, GLRB, ASTN2, SGCE, AUNIP, CCL11, SYTL2, CAPN6, AGR2, CDK6, MFSD2A, HOXD13, NECTIN3, ADA, FOXA3, HERC5, KLF2, PLPP2, TGFB1I1, ARMCX1, AFF3, MASP1, FBXO2, DUSP4, GNAI1, ECRG4, PGR, CST6, LRRC10B, ITGB6, S1PR5, ADH1C, FGF18, IGFL2, SPP1, DDIT4, PROS1, SUSD4, PSD2, CCDC3, DHRS9, GPR34, FDCSP, HHEX, LRP1B, HOXC13, TTC39A, TENT5C, SEMA3A, NIM1K, CD2, HSBP1L1, ELOVL2, GSTZ1, CD3D, ASPA, NUP62CL, KCNJ10, ZDBF2, SNTA1, PRLR, PLAAT2, LRP4, REC8, PAK3, PDE9A, ADAM12, NPAS2, FREM2, SAT1, AKAP6, OR51E1, RFTN1, ZCCHC18, HSPA2, TMEM176B, NRIP3, FSIP1, CD96, LTK, PREX1, CADM2, CCDC25, CNTFR, GDPD2, ZNF469, ZNF311, CDH18, SLC7A5, CAMK1, FOS, CAV2, PSAT1, PTHLH, MSLN, SERPINA6, SLIT2, UBXN10, ERRFI1, GYPC, MUC17, PRSS21, CDH22, STXBP6, CYS1, CXCR4, LGALS3, MAGEH1, GPR37, CASS4, ETNK2, TMEM216, FABP3, MAL, TPRG1, ACKR4, CDH20, NME4, SCGB2A1, DDX43, FBN3, ESM1, DYNLT3, ABCC4, EMP1, RIGI, IL18, RGS16, AKR1C2, FBN2, KLHDC8A, PDE4B, GPR87, STAG3, PHGDH, XYLT1, NQO2, IGFL1, BST2, ARNT2, PPP1R3C, SCEL, SLFN11, CAVIN3, CMTM7, COL17A1, IGF2BP2, GRIN2C, KIF26A, EXTL3, CLDN3, NPTX1, PCDHB2, NMNAT2, GPR135, OAT, NR4A1, IFITM3, FAM162B, FCER1G, KCNIP1, SYCP2, TMT1A, FAM241A, SATB2, G0S2, KDM5D, COL9A2, B3GALNT1, ACKR1, ARMCX3, NMU, REG1A, CHIT1, DIRAS1, KRT86, HNRNPU, LYPD6B, SFRP1, RAB25, CAPSL, SLC1A2, CCND1, NKX2-8, FMNL2, COL8A1, PIGR, TJP3, S1PR3, SFRP5, MTCL1, TTC36, LYPLAL1, FSD1, SEMA5A, CR2, TM4SF4, NEFH, CPNE2, TRIM22, RGS10, CD93, GC, CFH, PCP4, TMEM200A, ANGPTL4, SH3BP5, LPCAT2, PPP3CC, TP53I3, CPS1, CDH10, APOD, PCYT1B, CFD, RASGEF1A, HPCAL4, DUSP23, ASB2, LINGO1, CMKLR2, FN1, PSCA, RIMS4, CYP2C8, MARCO, SH3RF2, LRRC4

Column: pcbi.1007607.s008.xlsx-trametinib-Unnamed_0
Genes (916): TENM2, BEX3, STC1, CC2D2A, MYO1D, GPX2, SLC60A1, EMP3, ELAVL2, SPEN, PLA2G3, THBS2, RASSF9, RAB41, TMT1B, VILL, DSG2, PLN, RAP1GAP2, CBLC, MUCL1, AP1M2, SRMS, SPOCK1, TSPAN33, DRAXIN, STEAP1B, TMEM158, FUNDC1, RAB34, ZNF883, RNF157, SUSD2, ALB, VCAN, AKR1B15, SYT8, CA11, COPG2, FCER1A, AMN, SCG2, HENMT1, HOXA13, CAVIN2, ITGB6, HSPG2, AKR1C1, GADD45G, RIGI, APLP1, SERPINB7, ANKRD24, TIMP1, DEFB1, LYZ, TUBA4A, NGF, FHIT, PLPP2, VEGFC, RAPGEF5, ALOX12, EMC10, VEPH1, ALOX15B, AGR3, RGS17, NKX2-3, APOE, EDARADD, UCP2, ITIH2, SPRY2, GRIA4, S100B, SPMIP6, RPL39L, PMP2, GABRP, CDC42EP3, ROR2, FGF19, NAALADL2, GPR183, COX7A1, ANXA10, ARMCX2, HOMER3, ST6GALNAC5, HPSE2, PRSS3, NPY1R, CAMK2D, TCEAL4, FABP4, BIN1, FIGN, NUPR1, FAM107A, ABHD12, NUDT8, EPCAM, CALD1, CD207, H2AJ, PLAAT4, RPL27A, ZNF671, TMEM47, ITM2A, PARP8, PIK3R1, ADAMTS2, SLC49A3, MAL, PGM5, RGL3, FAM174B, FABP7, EPS8L3, LMTK1, QPCT, IGFBPL1, CLEC11A, RPS4Y1, FXYD3, TPX2, RAB3IL1, TRMT1L, KRT8, IL22RA1, RORB, OXTR, CD1D, EVA1C, LARGE2, PARD6G, IER2, FAM168A, BEX5, SERP2, EPB41L4B, WDR47, TUSC1, CARMIL3, DNAL1, FGFBP2, CDCP1, CST1, GRIA3, CEACAM1, GPNMB, GPX7, CEL, GLCE, SLFN13, TLR7, PIGR, SLC39A4, TMEM151A, CRYBG2, SNCA, CORO2A, CST2, CELF5, ADGRG7, SPINT2, PDCD1LG2, CCL8, KRT14, HOPX, HAUS1, CST6, RPP25, HOXB13, SMIM24, CHST7, HABP2, ETV7, TRIB2, ZIC2, DRAM1, PAPLN, FOLR1, CALHM6, GATA4, SLC38A5, PMAIP1, IFI27L2, DUSP2, SERPINB1, STK32B, EIF1AY, REC8, CXCL6, TCAP, VSTM2A, SCN3A, CRIP2, CHST4, NCCRP1, IGFBP2, BCHE, MAP2, CD96, GGT5, ABCB1, DSP, BASP1, LGI4, GCNT3, THAP10, PDZRN3, ACOT9, OSCAR, SLC16A2, CDH1, CD36, CLDN3, ID2, SERINC1, MERTK, MSX1, SYCP2, SIGIRR, KRT19, HYAL1, CYP3A5, BMPR1B, MMP14, CACNA2D1, NYAP1, ATP1B2, SFRP1, IKZF3, IGFBP1, MUC5B, SCGB1A1, SPINK4, CYP7B1, DDX3Y, SCGB1D2, CCNE2, KCND3, TMCO4, PIR, KCNG1, NES, SDCCAG8, SHD, LOX, PCP4, PLA2G2A, ALPP, IGFL1, RGCC, RGS11, ADH1C, ARG2, OGDHL, IL20RB, STX19, OLFM4, CHGA, TTBK1, CCR7, PCED1B, SLC26A3, CAPN6, CEP15, MT2A, PABPC4L, CXCL3, DDIT4L, MSN, MAOB, ATP13A3, ZNF738, SERINC5, KRT6C, CA2, CMTM7, CCND1, SLC16A6, CDKN1C, PSCA, KIF3C, LXN, RESF1, CYSTM1, GRB7, EBP, ACSL1, LIMA1, COXFA4L3, TDRP, MIB2, TSPYL5, OSBPL5, THNSL2, FUT8, TMPRSS3, C2CD4B, SLC6A12, A2M, VEGFA, CTHRC1, ERBB2, IMPA2, CXCL5, TCF4, NAP1L5, AKR1C2, KLK5, TNFRSF10D, PARM1, PCK1, NRXN2, PDE8B, COL7A1, TMEM59L, GRP, ELOVL6, GATA6, CD164L2, COBLL1, SH3BGRL, SELENOW, MET, PTGER4, CD302, TMPRSS2, DST, CLDN2, SH2D4A, SSC4D, SFRP2, P2RY2, ACSS1, PLAT, NETO2, POU5F1, PPP1R14C, ZNF853, COL4A5, CYP2S1, DUOXA1, SFTPA2, ZNF711, ETS2, IFITM3, KALRN, CASP4, MCTP2, MAGEH1, TPBG, RDH10, PTN, NAPSA, GSTO2, EPHA2, FAXC, CYP11A1, MAPT, PAX9, TSPAN9, PSAT1, B4GALT6, GYPC, IFI44L, SEL1L3, IGF2, KCNE3, TOR4A, SLC6A11, CCL7, NRN1, NOG, SEMA3E, CD44, NEURL1B, LY96, ACTA2, AKAP6, LY6D, SLC16A12, ZFAND2A, ZNF717, NGEF, GOLT1A, FOS, SDR16C5, TACR2, RETREG1, KLHDC8A, G0S2, VIM, CYP17A1, FAS, SLC6A15, DUSP4, ANXA6, WDR38, ENO2, PLAU, CSAG1, DNALI1, CD83, HTRA1, RBP2, FOCAD, ITGA4, FAR2, ARMCX3, BEX4, SLC25A18, FIBCD1, COL3A1, ST6GALNAC1, HEPACAM, BLNK, FPR1, NANOS3, GASK1B, ARTN, ENPP5, MESP1, NOTUM, LYPD1, CD69, MSX2, FOXC1, CCL26, CLCN4, GLDC, TNNC1, PTPRT, ST6GAL1, CLEC2L, LAMB3, ZNF268, GSTA2, APOA1, C8G, IRF8, CRLF1, SPA17, CALML5, NMNAT2, FOSL1, ZNF683, APOBEC3A, VNN1, CXCL9, GSN, LTF, CRABP2, GNMT, ANKRD1, LIFR, HTRA3, CD84, SOX21, MEOX2, PYROXD2, CDKN3, PIGN, BMP2, HGFAC, DCN, MUC21, NCAM2, NT5E, PDGFC, ABCG2, FBLN5, CR2, SPRED1, GSDMC, PDIA2, SERPINE1, FRAS1, KANK1, SDC2, SNCG, VGF, PLP1, ITGA2, EGLN3, PRSS1, POU3F3, CA12, NDFIP2, RXRG, PCSK1, MUC13, ODAM, BMP7, SEMA5A, CAPSL, TEX30, HMGCS2, PCDHB5, C1S, ALKBH3, PYHIN1, TTC39A, PRIMA1, MSLN, HSDL1, AK5, COLEC12, ADTRP, SERPINB4, SACK1D, GPR135, ADGRF1, SFTPB, SALL1, CNIH3, CALY, DMRTA2, GK, PTGR1, KLHL13, UACA, C11orf86, DPF3, PCLO, GJC2, MEGF6, CALB2, RRAD, EVX1, MUC6, DPT, CILP, RTP4, BMP3, SERPINA6, TCL1A, RPL18A, MAFB, ESPN, CACNG7, GJB1, CALML3, BAALC, IFI16, CHGB, TBC1D8, DNAAF11, PLA2G10, CLDN10, SERPINA11, MOCOS, GJB2, ANPEP, SGCE, GDPD2, THY1, C4BPB, ETV1, SIX2, DEPDC1B, ZNF773, SV2A, TEAD4, ETV4, STXBP6, ZNF750, PGAP4, COL4A4, EFR3B, ALDH2, AQP11, HKDC1, CDKN2C, TMEM101, ELF5, PGC, PC, RBIS, CD7, PRSS21, PTPRM, ZNF703, SIRPG, FXYD4, KLK1, SERTAD4, PTGES, GABRE, SLC7A5, SULT1E1, SRGN, MAB21L4, DKK1, ADAMTS16, OLR1, LTB, SP6, PIPOX, YTHDC2, INHBB, AGMO, CPA3, PLCG2, CADM3, MYLK, ENKD1, IVNS1ABP, LTBP2, GUCY1B1, RNF112, PDZK1IP1, CA9, CYB5A, CYP1B1, LRRC3B, CABCOCO1, GXYLT2, TP63, MEIS2, CEMIP2, FAT1, FAM3D, SPRR2A, PLA2G4A, RPL22L1, PXDN, CCL28, NDN, TRANK1, FGF10, ANGPTL2, C1QL1, NELL1, CCN2, MPP7, EDN2, GPX3, IGF2BP2, GRHL2, TMTC1, CCDC138, SPP1, BIN2, NLRP2, FGF9, MAN1A1, KCNS3, NCKAP1, LHX2, EDNRB, CACNG4, RAMP1, CYS1, TWIST1, NKG7, RARRES2, NCAN, RTN4RL1, BCAS4, DCDC2, SAMD5, DHRS2, CCDC184, SCN1B, DUSP5, COMP, SMIM14, CLDN1, TMSB15A, PF4, MFAP2, SHOX2, ISL1, TRIP10, TBC1D2, NTS, MGMT, THSD4, TBX3, SOWAHB, POSTN, KIF4A, CPNE8, C6orf52, ALG14, IRX1, IGF2BP1, TLR2, ETV5, CRB3, GALNT6, WFDC2, BBOX1, HEY1, NID2, ANK1, CAPN5, CYP24A1, ENHO, FSD1, KRT7, GATA3, NTPCR, PTGDS, REG1A, RPP25L, COL9A2, NNMT, EPHX2, TNS1, OPN3, MMP1, RASEF, HK2, UBE2C, ZFP92, STK31, SCGB3A2, GPM6A, VXN, ENPP4, IFI30, CYP2C9, COL2A1, SLC2A10, SMOX, GPR160, ATP6V0A4, CFTR, ESRP1, FGF12, TTPA, COL15A1, GPX1, DUSP6, CCK, GJB6, SHROOM1, IRX4, CFH, NME4, PRUNE2, TNFSF10, HOXB2, ICAM1, ENKUR, NKX6-1, GCLC, ADAMTS5, CDX2, CTTNBP2, CHPT1, ACKR3, NEURL1, H2BC12, TRPV4, SCG3, STC2, SEC23A, MMP7, TNFRSF18, KHDRBS3, RGS2, HSPA1A, LGMN, MPP1, ABTB3, MOB3B, NTM, SELP, RNF223, PLAGL1, GMPR, GALNT5, DIO2, SELENBP1, MMP3, ZNF92, SLC26A11, CPM, KLK10, DES, POMC, SST, BST2, LRRC61, ANK3, LGALS1, MT3, FBXO27, NADSYN1, S100A8, C12orf56, HYI, IRX3, BMPR2, NTRK3, COLGALT2, SERPINF1, SHC3, KRT6B, MAF, KRT86, MYEOV, CLIC2, CTSW, PYY, PECR, ADCY1, CA14, GINS1, AVPI1, KCNF1, CCL19, SNAI2, ALDH1L2, IRX5, COL1A2, PRDX2, COL1A1, SLC14A1, SMARCA1, CCDC136, BSPRY, TMEM278, CDKN2B, AKAP12, SCG5, SCD5, CEACAM5, ADGRG6, ARSI, SLC38A3, TIGD1, ASRGL1, CPD, CXCL8, NOX1, PRKD1, PLA2G1B, ERBB4, LY6G6C, FABP6, CYBA, PLXND1, PTPRN, HLA-DPA1, TFF1, OTULINL, ALDH1A3, TXNRD1, FAM110B, OIT3, GSTP1, RERG, CSTA, PRELID3A, NINL, CHST10, LBP, TMEM200B, DLL3, MYT1, FOXA2, SRPX, FREM2, ARHGAP42, LRP4, EFEMP2, ACE2, PEBP4, GAD1, SLC22A15, WNT9A, SULF1, METTL22, FHDC1, COL17A1, GPR108, CDC42EP5, EIF5A2, ABLIM1, FGL2, PLIN2, C5, COL26A1, PRKCZ, FLNC, GNG11, IFI27, DGKG, SLC6A8, EFEMP1, ZNF415, CDHR5, CENPV, BAMBI, SCGN, NEU4, LAPTM5, RNF128, DYNC2H1, ACADL, CIART, RASIP1, FHOD3, S100P, LAMA3, SAMD8, PENK

Column: pcbi.1007607.s008.xlsx-vinblastine-Unnamed_0
Genes (457): CDKN2A, PLD4, SCGB3A2, ELAPOR2, C1orf198, ANK3, SELENOM, FREM2, HMGN3, FGR, TM4SF4, NAV2, BEAN1, CALHM6, RAB26, NR5A2, BRINP3, ABRACL, ARC, DUSP23, BMP7, MOCOS, CASP4, ZNF300, GPC3, ARID5B, MNX1, CR2, C2CD4B, PDK1, TMTC1, VIM, SIM2, HOXA7, SELENBP1, RNF128, FKBP1A, MAF, PCSK1N, PIGR, ANXA10, TYMP, OPN3, COL10A1, CD96, PDZD4, RELN, FHOD3, EXOC3L2, SERPINA5, FAR2, CRYAB, TWIST1, MMP7, GREM1, GLIPR2, SST, PSTPIP2, IFI16, PXDN, ASS1, ACTN2, MACROH2A2, SOX1, PNOC, IGF2BP2, POMC, NR0B2, FAM107A, SERPINB1, PDLIM4, GAREM1, CLDN10, EPHA7, CD2, GDF15, STC1, GRP, MSRB1, ANKEF1, IRX3, ABLIM1, ELAVL2, BARX2, GLIPR1, FN1, BID, FABP3, LHFPL4, SLPI, CYSTM1, RGCC, IL2RA, NPTX1, VNN1, VCAN, OLIG1, RAB6B, BEX3, FOS, CXCR4, NAPSA, IL20RB, SHROOM3, B3GALNT1, GTSF1, VSNL1, SIGLEC10, NR1D1, NEURL1B, RAMP1, BMPR1B, PRR15L, GBP6, STOM, SERPIND1, PTGS2, PNMA8A, ITGA1, TMEM151A, IRS2, SFTA2, CAPN8, SFTPB, SERPINB3, RAB31, ABTB3, THY1, S100P, TREM1, ANPEP, HOMER1, FAXC, CACNA2D1, KRT19, SCGB3A1, RNF19A, NALCN, RBPMS2, COL27A1, TLR3, TSPYL5, TCERG1L, TFF3, LPL, HSD17B8, LYPLAL1, ADRA2C, TMEM255A, KCNQ5, CST1, CDH4, STMN4, LGR6, CDH18, FES, ZNF77, TMEM132E, SCN3A, STK26, FGF12, SYNGR1, SLC30A2, B3GALT2, NAV3, DEGS2, MGP, TMEM97, GJB2, CLDN6, SH3BP5, CAPN2, GPD2, DCN, LGALS4, MUCL1, CD55, ABCC11, COL12A1, SFTPA1, SPRR2D, PRXL2A, PTX3, CYBA, SLC27A2, CALB2, PI16, MFAP2, SORCS3, IER3, PAK3, KIF26A, MYLK, CASZ1, MMP10, THRSP, KCNQ3, FHDC1, LIMA1, PHGDH, NAV1, FGF9, GZMM, MAOA, ID4, CEACAM6, NPR3, FBN3, TMSB4Y, BCL2L15, ATOH8, FKBP1B, HMGCS2, MAD1L1, CSPG5, P4HA2, ST6GALNAC2, SDCBP2, MYRIP, APOBEC3G, APOA1, ONECUT2, RNF157, CEACAM1, CNN1, S100A7, PYGL, DDIT4L, ITGAL, SAMD11, ALPP, PRSS1, PLAAT2, HAPLN2, HAPLN1, PYCARD, VSTM2L, ITGB2, PLS1, CRTAM, SYTL2, POPDC3, SHH, SLC25A4, WDR72, DHRS2, BAIAP2L1, MT3, ACP3, A2ML1, TRIP6, BCL2L14, TSPAN11, HEPACAM, SPINK5, SRGN, TMEM35A, SERPINF1, KLK8, LAMA1, TAC3, CRYM, RASL10A, MT1G, AKR1C2, CPA3, SPDYC, ZNF600, DYNLT3, SMOC2, TENT5B, HPGD, SFRP2, FAIM2, IGFBPL1, SLC16A4, KCNMB4, MUC1, MLPH, PTPRM, SAA1, TMEM45B, ENDOD1, HOPX, PLCG2, ABO, HLA-C, FZD6, LYPD1, CDH3, TGFBR3, SLC35E3, SPRR2A, POSTN, NPC1L1, CD99, TMEM270, G0S2, NPY1R, APOBEC3B, CNTFR, SLC39A10, PI3, LIFR, SLC1A3, ABCG2, HOXB2, PDX1, SELL, KLK6, B3GAT1, TMPRSS13, BST2, FEZ1, HSD11B1, GLDC, BTG3, CPPED1, ALDH1A1, SLC26A9, AKR1C3, SPON2, CST2, POGLUT3, FGG, CABYR, PTGER4, CELF5, DMRTA2, TESMIN, GATM, SALL1, IGF2BP3, VXN, CMTM3, DHCR7, AQP3, IFI30, GYPC, IGFBP6, CDCA7L, PCOLCE2, NRIP1, SC5D, MEIS2, PTCH1, RAB17, CIART, SEMA6D, NETO2, TSPAN8, PSD2, PCDHB2, CAMK2N2, ZG16B, LRRN1, ZNF770, VSIG2, SPINK4, ISG15, FBXO6, OMG, SPRR3, MUC13, ANXA6, TDRD5, OCIAD2, BCL11A, FBN2, CFTR, CLIC6, GABRP, IGFBP2, LMX1B, GLMP, PARP6, ATL3, PLLP, SULT2B1, TFCP2L1, CALML3, MUC4, CHRDL2, HOXC13, ITIH2, TMEFF2, TCN1, NGF, PROM2, LINGO1, RAB11FIP1, NDFIP2, CDKN2C, AARD, CAPN6, NKAIN1, SLC15A2, STK32A, RBM24, GNG4, ETNPPL, DUSP6, RFTN2, CLDN3, GSTP1, SHISA2, CXCL14, CDO1, WASF3, SMIM24, IL22RA1, BCAT1, SFTPD, THBS2, POU2AF3, TENT5A, TPX2, BCHE, DLX1, RETREG1, ELOVL2, KRT7, ENPP2, BACE2, ABCB1, INPP1, GZMA, RASGEF1A, SDR16C5, GDPD5, TNNT1, ENTPD3, SOSTDC1, HERC5, SLC38A5, CILP2, MUC6, NRGN, MEGF11, KLK5, VGF, GADD45B, PAMR1, DLX5, HTRA3, SCGB2A2, MAPK8IP2, KRT6B, CHPT1, TTBK1, SLAMF7, PCP4L1, SNX3, SAT2, WIPI1, IFI6, FAM167A

Column: pcbi.1007607.s008.xlsx-erlotinib-Unnamed_0
Genes (378): IL13RA2, GPC3, BPIFA1, CYP17A1, ARHGAP18, EMC10, ADAM28, CDH16, PIGR, CSTA, KHDRBS3, COL11A2, KRT4, TACSTD2, RRAD, CCNJL, NPC2, ITGB8, BAIAP2L1, PRR15L, PDZRN4, YPEL2, COL1A2, CDKN2A, MEGF11, CYB5A, CALY, RPS6KA3, IGSF21, CFD, FAM43B, CPB1, SUSD2, PTAFR, TMEM151A, GRIA1, MAG, GATM, CTNNA2, GAL, FAM20A, CLDN1, DOCK11, SLC27A2, EPHA1, ANXA10, RTTN, SLPI, ARHGAP22, RNF112, DSC2, HOXA7, ATF5, ATP8A1, IFI16, APOL1, IFI6, ASPHD1, SPRR1B, SERINC2, DYNLT3, PI3, SHROOM3, SYBU, KCNN3, FABP6, CD38, VXN, SDR16C5, NPY1R, ACSS3, SV2B, ERVMER34-1, ATP2A3, CTSE, MMP1, HSPG2, SBSN, NAPSA, LGALS3BP, IGFBPL1, AKR1B15, SNX10, DNAJC12, SHISA2, PLK2, STK38L, CAMP, DPP6, MAP2, IRX3, HSD17B2, ASB2, LHX6, NME4, PTGFRN, EYA2, CD9, LARP6, BMP2, LHFPL2, PIP5K1B, MTCL1, CCL24, PDGFRA, GPM6A, NKX2-3, TM4SF4, PLAGL1, MSX1, ATP1A3, ZNF404, STAP1, MKRN3, GALNT17, GGH, LUM, MYEOV, KDM5D, PDZK1IP1, DMRT3, FBXO32, RAB34, CLIC3, CRYBG3, LHFPL4, FUCA2, TBCK, LPXN, FCRL5, SERPINA1, HEPACAM, COL11A1, ENOX1, BMP7, XKRX, NNAT, SLC16A14, FABP7, CYP26B1, NR2F1, POU5F1, CP, ZNF671, FAM177B, TMPRSS2, S100A16, AOC1, ALDH3A1, PTN, GCHFR, GRIK2, GNG3, ANXA3, IGFBP2, NAV3, ADGRB3, SERPINA5, MAOA, GALM, CNN3, HMGN5, EMX2, CDC25B, LILRA5, LGR5, MAL2, GPT2, C6, MAB21L2, CCNI2, FAIM2, BEX1, MLC1, NDRG4, TBX21, S100A11, TNFAIP6, QPRT, ADGRG2, KIF12, COL15A1, EPB41L2, ABAT, THBS4, SCGB1D2, NDRG1, PDLIM1, CPXM2, NPR3, IL7R, AMBP, NICOL1, PMP2, GZMB, MTARC1, POF1B, GDPD2, SLC35F1, FAM133A, TENM3, TCEAL6, TACR2, PXMP4, CYBA, DKK1, NRXN2, ISL1, ZNF608, SHISAL1, IL1R2, F13A1, DEFB1, PLIN2, ABCG1, FHL1, GFRA3, SLC25A18, C12orf75, BIK, SOCS2, TMEM100, CPNE8, TSPAN13, NTS, CAMK1D, NSG1, IGLL5, CST4, AKR1C1, ZNF268, ARL14, BCHE, PPBP, FANK1, SCGB3A2, TPK1, STOX2, VIP, AFMID, PROSER2, CD163L1, ORM1, MUC13, NTNG2, SLC2A12, SLC1A3, ADGRG7, BHLHA15, PLAAT2, SRGN, SLAMF7, ABCA3, MISP, FCER1A, TEAD4, SALL1, MME, ZNF91, H2AC6, PRR18, SFRP2, FZD9, S100A9, TIMP4, CALML5, KCNMB4, COL6A3, TRIM29, PLP2, PRRX2, MARCO, CUX2, PLEKHG6, OLIG1, ENHO, UGT2A3, CSRNP3, KLHL13, LRRC61, DNER, VGF, LGALS1, PSD3, KCNMA1, NPL, RHBDL2, HSPA2, PAQR8, SLC35G2, PLAU, H2BC12, INHA, NDN, COL12A1, CACNA2D1, TMCO4, CHI3L1, MMP9, BAALC, CDH10, NBEA, GABRP, CDH17, PNMA8A, P2RY13, PPP1R14C, COL5A2, FOXJ1, TSPAN6, PTGS2, GOLGA8A, PON2, MYRF, PIP, MEIS1, ROR1, PPP2R2C, GZMA, CCND2, DUOX2, LRP2, SULT1C4, IGFBP5, SELENOM, FCGR2B, LYPD2, PAPSS2, CCDC198, SLC6A1, XG, PLAA, DHCR7, LSAMP, NELL2, VAMP5, DTX4, STMN2, RND3, CNR1, FGFBP1, BOLA1, ACTG2, FAM131B, AZGP1, SMAD1, MOCOS, JPH3, FGF10, NUP62CL, EFHD1, ISLR, ATCAY, TLX1, NRXN3, NKAIN2, KRT20, SFTPD, TST, C1QTNF4, CXCL12, MLPH, PM20D2, ARHGAP36, LMX1B, PHLDB2, NUDT11, EFEMP1, CEACAM7, KLK5, STEAP1, HOXA11, SH3BP5, F2RL2, TFPI, CADM3, COL14A1, DUSP4

Column: pcbi.1007607.s008.xlsx-sorafenib-Unnamed_0
Genes (234): FCN1, BCAT1, DERL3, COL6A3, TCEAL2, TSPAN2, IL3RA, ZBED2, DNAJA4, MRGPRF, REG4, KCNMB4, SELL, LY6H, CA12, AMER2, SERPINB9, SYTL2, KCNN4, H2BC12, KHDRBS3, IFI27, GLI3, RAPGEF4, OMD, ST6GAL1, IL7R, PSAT1, GRIA2, KRT15, GSDME, BMP2, RGS1, ZNF415, BRINP2, HSPA1A, BEX2, CLIC6, SLC6A1, MDFI, ACP3, ABTB3, DUSP6, GALNT9, CXCL9, ACP5, TM4SF1, TWIST1, C1QL1, IPCEF1, CTH, FOXA2, CCL21, INHBB, REG3A, SLC26A9, RPS4Y1, POMC, KLK14, BATF3, HES5, NICOL1, EDIL3, PTPRR, AOX1, ZNF518B, TUBB2B, ZNF85, DYNLT3, PRSS21, NKAIN4, REG1A, HTRA3, JAML, AGT, EBF1, ITM2A, CMTM8, TENT5A, SFTPB, CCNI2, SCGB3A1, SEL1L3, TMEM158, FABP7, MAP1B, SCTR, CHI3L1, LILRB2, DLK1, SLPI, OLIG1, COL11A1, NDNF, BANK1, PRR18, TMSB15A, ZNF676, CYP26A1, ALB, PTH1R, MLC1, SIGLEC7, NKAIN1, STK26, S100A6, LTBR, MNDA, CPA3, VSIG4, DMBT1, GALNT18, SLC7A2, HLA-DQB1, IGF2BP2, NANOS1, SERPINB1, EOMES, RAB13, FAM111B, ODAM, CCR2, HPD, FKBP10, CCL19, WT1, GALNT6, ASS1, HLA-DRB5, MATK, AQP4, COXFA4L3, HSH2D, HPCAL4, PMP2, HOXD8, ANPEP, SLC39A4, LAMA1, F2RL1, LMO1, DNAJC15, BEX3, GPM6A, TMT1B, PTPRN2, KRT20, POU2AF3, S100A11, DKK1, ENPP2, FLT3, RNF175, POPDC3, BAG3, MLLT11, DLX1, LAMP5, CDO1, SOWAHD, EYA1, POPDC2, NTS, TAC1, PLAU, SFRP1, MUC13, GAL3ST3, AMPH, CD38, APOBEC3G, ANKRD35, BHLHE22, MX1, LHFPL6, SPACDR, CPXM2, ACTG2, COL1A2, BMP7, GALNT3, MT1F, CD1D, SLC27A2, SH3BP5, SDC2, SFRP2, CHL1, SGK1, TNFSF10, CD44, CDKN2A, RAB17, CLEC2B, KRT19, CMBL, ERP27, SCGB1A1, CD1C, SERPINA3, THBS2, IGLL5, HLA-C, CD99, HAPLN1, SMPD3, COL5A1, IFI6, C19orf33, CHODL, LBP, FBXL16, CX3CR1, MYEOV, MAFB, CISH, MCOLN2, OCIAD2, EMILIN1, GTSF1, NEFH, STAR, TNNT1, TAGLN2, MAMLD1, LGALS1, LPAR5, NRXN3, ORM1, GPER1, PIEZO1, S1PR1, DPP6, HLA-DQA1
